Paper: PMC11231545
Source: Rummagene, which extracts columns of genes from supplementary tables. Genes are given as human symbols even where the study used another organism, and not in the table's order.

Column: mmc2.docx-4-Gene
Genes (5): LPL, APOC2, APOA5, GPIHBP1, LMF1
